Paper: PMC8797262
Gene lists read by software from the paper's tables and supplementary files (Rummagene). Names were converted to human gene symbols, whatever the organism studied; row order is not kept.

Column: pone.0261691.s001.xlsx-Loci_Results_Sig-Unnamed_10
Caption: methylation. Descriptively, 237 tags were associated with group status at uncorrected P ≤ 10E-3 (**S1 Table**)  Linear model results.(XLSX)  Click here for additional data file
Genes (1779): DCK, LRATD2, RAB3D, MAML2, HLF, SRRM3, SMIM17, UBR5, FZD3, TUBB2B, CGNL1, SPAG8, TMEM164, GRK4, PLCL1, F12, INSIG1, ISG15, MED26, FEZF1, TMEM266, RBBP5, CKM, NRSN2, SUSD6, DDOST, CRTAC1, BIVM, AFDN, ADAM22, VCPIP1, FOXP1, INSM2, BMP7, SLCO4A1, PIEZO2, SLC30A3, RHOH, LRIG3, C11orf87, CMIP, RXRA, NID2, SMURF2, ALX3, S100A11, NR2F2, DHRS4L2, HMMR, SAFB, ADGRL1, ZNF365, FAM111A, SPRN, ZNF157, MLLT3, TEX28, SLC2A5, ELAC1, ZNF703, APCDD1, PROZ, MGRN1, HCFC2, ZNF180, MOB3A, ZNF248, ASAH1, KLHL14, OPHN1, PDE9A, A1CF, PTPRE, ANOS1, HOATZ, CELF3, TMEM175, ACOX3, TLK1, TSPOAP1, PRR14L, CLEC18B, LAMA2, IPO11, SDS, MARCHF1, SFI1, PLIN4, VAMP7, FJX1, NRG1, TEC, EGFLAM, MAD1L1, RAB11FIP1, PDZRN3, PAFAH1B1, NEK11, ZBTB48, CNOT10, RHAG, TIMM50, COL5A3, ARHGAP4, EEF2, PDX1, PDK2, FLVCR2, SRCIN1, PPP3R1, B3GALT6, LIN7A, LOXHD1, SHISA9, CCDC146, NINJ1, GLI2, GTF2B, GSG1, ANKRD18A, GAL3ST2, EAPP, CEMIP, CLK3, CGGBP1, CDK11B, MT1X, OLFM2, JMJD1C, CTBP1, FOXB2, SLC12A9, OPRK1, TBX21, EXD3, HS3ST2, RSF1, PLD1, RAB3IL1, PTTG1IP, SYCP2L, DGCR8, CABCOCO1, DBP, ISM2, TAPBP, PRKCA, COXFA4L2, CYTH1, RBFOX3, AP1AR, RIT2, PARP16, LEF1, TBX3, TBX1, TARDBP, UBR4, PON1, B4GALNT4, ACSS2, TRERF1, RALGDS, SLC25A16, RASGEF1C, GLS2, SPATA17, ENSA, RASA4, PWWP2B, PARP6, PCDH17, PAX6, ARHGAP21, LSR, CDC73, SPTBN4, PHF8, IRAK2, CSNK1G2, OXR1, TEKTL1, ATP6V1G1, PARP8, COG3, IFFO2, ARHGEF10L, FRMD4A, MED20, ADGRA2, CDC42, AGT, EML6, LMOD1, PAPLN, CD300LB, ASIC2, HMGA1, KDM6A, ARMC8, SLC35A3, FOXF2, CLCN4, LYST, LRRC47, ABTB3, ARRB1, IGF2R, OPRL1, CLEC2B, JDP2, PDZD4, ADCY10, CBLN1, AGBL1, POTEA, ADGRG1, PRPSAP2, SCCPDH, UFSP1, PPM1N, HTRA3, DRC11, HSPB1, UCP2, DCPS, IRX6, TAC3, DPF3, HEATR3, KREMEN2, P2RY10, ADGRL4, ABCB9, TASOR2, BAIAP3, KCNE4, LRP1B, SMARCD3, DYNC2I1, APEX2, UBASH3B, OLA1, MCF2, THAP5, FANCC, SRSF7, LINGO3, FREM2, MACROD2, EML4, OR1I1, PPM1L, TAB1, ERH, LTK, GRIP1, IQSEC1, ADGRG6, ZFX, EPB41L2, PPP2R5C, RXYLT1, ISL1, MAP4, GPX1, GCK, TCF7, TSC22D4, RCOR3, SLC35E3, SF3A3, UBL3, CATSPERQ, SHOC2, MCC, NREP, PDE6H, ARX, RCOR1, APBA2, BTBD2, NR5A2, C5orf52, KLHL31, SGCZ, IFITM1, RIN2, COL23A1, ADIRF, KCNK5, EMX2, BATF3, CSNK1E, COL5A1, ZSWIM8, AP1S3, UQCC2, PDE6B, ZBTB2, RTBDN, KCTD12, CLEC14A, LRRC36, DYNC1I1, INIP, SPMAP1, METTL26, B3GAT1, GABRA2, TAF1C, LCN1, KCTD15, SSU72, MICU1, NXN, GAB3, CASC3, PSMD9, KCNJ6, SH3RF3, GALNT2, RASSF10, SLFN5, RFPL2, ZNF615, ADCY1, MYO1F, EMB, RBBP7, EBF2, PZP, KCNK1, TPGS1, RIMKLB, ARHGEF37, MEF2C, MAP4K2, COASY, DPF1, MUC12, ITM2A, SH3RF1, CDH4, TLL1, H2AC16, CALY, ZBTB20, EDEM3, MAD2L1BP, GPR62, OTX1, KDM1B, CMTM4, PRKCZ, MTCL3, ZNF598, ESAM, ROR2, SLC25A18, GRK2, TENT5A, PGLYRP1, LRRC25, CDH12, MGAT5, RPUSD1, TRAF3, SLC24A3, SORBS3, BPIFB1, PSD4, CTCFL, MYO10, ST3GAL6, DGCR2, CERS6, EIF2S3, BDNF, ITPK1, USP36, DCP2, ATP6V0E1, MAPRE3, FKBP15, IRF2, IL1RAPL1, AKR7A3, DCBLD2, MPRIP, SHROOM4, ITGAE, P2RY6, CSMD3, C1QTNF12, SYNJ2, DESI1, RBM4B, THTPA, NUCKS1, UBE2E1, LHFPL3, DENND2A, CUX1, MCOLN2, SAXO4, SLC35F1, UXS1, PAX5, ARL5B, SHISA6, COBL, ICOSLG, RBBP4, IFT52, ASTN1, KHK, SPTBN1, SEMA3D, COG1, PCGF3, PPP1R16B, SMOC1, RAB11FIP5, LRR1, PLEKHA5, FAM174B, NUDT5, NT5DC1, CABP1, GRIN2A, MCF2L, TPI1, PPP5C, LOC728392, ENKD1, MNDA, LAMC3, KDM2A, TBX20, SSBP3, GPHRB, CEP43, P2RX4, BBX, RPS21, GRAMD1B, ALK, CYP26A1, ARNT2, POU3F4, ANKRD11, CCDC39, QSER1, PRDM16, NPTX2, H3C1, MAS1, SLIT1, SLC6A6, HNRNPF, STAT5B, KLRC4-KLRK1, ANKS6, DNM3, IL22RA1, VAX2, ATP8A2, GRB10, ZNF711, VPS37D, PTPRS, SDF4, GPR108, SOX3, CCDC117, CXXC5, TMEM45B, C1GALT1C1, COL4A1, GGT1, CDKN2C, PPP2R2A, SH2B3, FOXK1, ABO, SEZ6L2, CBX6, RNF38, SMARCA4, PYDC1, ACACB, PDGFRL, KLC2, CDR2, KLHL36, LHX9, RNF222, ADAM8, SOS1, RAPGEF1, NIN, ZNF521, TSPAN12, RPRD1B, MVB12B, GLIS1, ACTL6A, VSX1, SUMO2, PRKAR1B, JPH3, ELL, EGLN1, GET4, SDCCAG8, PRSS27, ATP1B2, MTBP, SLC35E2B, MAMLD1, PLXDC1, PHACTR1, SACS, TSPEAR, ALG10, IGLON5, ADCYAP1R1, TNNI1, ETFA, SMARCD1, HSP90AB1, RNF19A, KMT5A, METTL13, GSG1L, FBXL20, SKIDA1, APLP1, TBC1D30, ERCC2, RNF220, LYRM2, ZNF683, NIM1K, CCM2, TRIM36, MBOAT7, NMRK1, GRM3, DLX4, HOXD12, SP5, GPR150, SEMA6A, NUDT16L1, CTIF, ZNF541, IQSEC2, ENTPD2, HRH3, ADGRB1, SDK1, PKD2L1, CCDC50, SHANK1, RTL4, PSMD8, SLC7A14, KIT, KLHDC2, RAB11B, PAF1, ARID5A, TCP11L1, CCNP, VCL, DOCK8, OBSCN, SPOCK1, ZNF428, TSLP, SNX27, NUMBL, SOD3, TSPAN4, LTC4S, TRPM7, PLOD2, TCERG1L, GALNT17, MLF2, PCDH10, TEX101, IRX4, CDX1, SMPDL3B, USP22, WTIP, RGS6, MAPRE1, AP5M1, SHISA8, AGBL4, SLC18A2, DIXDC1, FADS1, DDN, CD63, SYT5, QSOX2, RCC2, SEMA6D, MSL3, MAST3, SORCS2, GSTT2, GPR27, ZC3H12A, LYPLA2, EFHD1, IGF1R, CAP2, RPL3L, ZNF674, PPP3CC, CNTN4, GRB2, HNRNPA3, SMAGP, TRPM4, KIF21B, E2F8, TMEM132D, CALR, FKRP, PARL, HID1, SAMD11, TASL, SF3B3, OGFOD3, SEC16A, OLFML2A, PIP5K1B, ASTL, AGAP2, PTPN1, PRRX2, PANX1, TTC7B, DAGLA, CPNE8, MCL1, PDE1A, PELP1, AKAP13, CLPSL2, DZIP1, KCNC2, CCDC88C, WNK1, FBXO5, BANK1, WNT3, MACROH2A1, COPS6, COL4A2, CD320, CFAP77, PCSK6, MTCL2, TRIP10, CTDSPL2, VIPR2, NRXN1, AFAP1L1, PPP1R2B, INO80, SOWAHB, NFATC1, ZNF555, CPSF6, CAMSAP3, ESPN, SPATA2, KLF13, SP3, TSHZ3, LRRC8D, GPR148, IL37, TXNRD1, ATAD3A, SOBP, EML2, SETD3, NUDT16, PLXND1, FANCI, IRAK3, SPECC1, RNF212, DBH, GALNTL6, KLHL9, JARID2, CABIN1, RHPN2, SOCS3, CHLSN, MTHFR, TMEM182, PDE4A, BBLN, SMARCC2, RAB12, SLC38A1, VAC14, COL18A1, ITPR1, CFAP299, ST3GAL1, DPYSL3, FCAMR, ZNF710, PCDH11X, RHOA, H4C11, SLC35G1, LMX1A, ITGB8, IRF6, ST6GAL1, H2BC12, DTNB, B4GALT2, ARHGAP42, SHQ1, TMEM178B, TENT4B, TMEM129, NLRP9, EGFR, POLR3H, MSRA, ADCY4, ZG16, IL13RA1, MCM4, TAFA5, ID2, RPH3AL, MPC1L, FOCAD, MRE11, MAMDC4, RAC2, VCF2, TECR, NSUN7, RBM33, GPX4, NDNF, SIAH2, TMEM255A, MEIS1, ZFPM1, AFG1L, RPAP1, DGLUCY, ZFP64, UBE2L3, CPE, SRD5A2, MPP3, NXPH1, MAGEB6, TBX18, PAN3, BRD8, LTBP1, FNIP1, NTRK3, KCNJ15, CDH15, PSMB7, PTPRD, EMX1, TLCD1, ARHGAP11A, ACTN3, HLA-F, PLD5, DHCR7, C8orf34, DMD, FYN, PTPN3, SETD1B, KRT222, SNRPF, C12orf76, CPNE4, PCDHGA7, PTGES2, CAPN11, RASSF3, FGF4, VPS9D1, HSD3B2, ZBTB7C, NOL4L, KIRREL3, NSMCE2, CD180, PAX7, FCRL3, NKX3-2, NGB, FXR2, CD46, CAB39, SYT11, GALNT9, UNCX, TRPC7, BCL6, NHSL2, COL13A1, SFRP1, SLC25A26, EPB41L1, LRRC26, CCKBR, MED22, TBL2, TLR5, ADAMTS9, MAX, LRCH1, PRKCB, TCF3, SYCE1, RFX2, SLC25A39, ABHD1, ARHGAP39, CHL1, SGPP1, JAKMIP3, TMEM250, ARID1A, ADGRG5, SPATA13, STX7, EFR3B, RIPK3, SDHAF2, POLA1, F13A1, FAM204A, LIN37, CHST3, C1orf52, ULBP1, SLC9A1, SNX14, ZNF804B, KCNB2, PIEZO1, CHD4, PLOD3, GRID1, CXCL13, CELSR1, DIDO1, ADARB2, ZNF467, PARD6G, TSHZ2, ANKRD2, SMAD7, LACTB, HERC1, CYREN, CENPP, ROBO3, MYOCD, DHODH, ISM1, VCAN, CYP27A1, PTPRK, DOCK5, ZNF189, LY6G5C, ARHGAP29, PAK3, AFF1, NT5C2, SACK1D, ZNF281, HIVEP3, DERA, SCRT2, SLC12A6, FOXP4, ZNF503, SLC13A1, MRPS27, IRF8, PRKCH, HASPIN, GREB1, COX10, PRSS33, TIGAR, FGD6, EPAS1, CORO2B, PTEN, SEZ6L, MSI2, KIAA0232, NPNT, RNF157, MVB12A, ARF4, AMER2, STXBP3, NCOR2, C3orf70, SQOR, DLGAP1, PMEL, PTGFRN, ZNF185, YWHAG, ARHGEF12, NSD2, TRIM2, DPP6, MYT1L, PSD2, CDC26, KLHDC7A, SMIM1, GPRC5C, PLEKHJ1, DGKQ, SLC9A8, SARS2, ATP2B2, ERMP1, LRRN1, SKOR1, FAM117A, AMMECR1L, SPCS1, ZNF329, GRAMD2A, ZXDC, BEND3, PRMT8, AHSG, GFI1, CARHSP1, CEP104, GATAD2A, KCNC1, KBTBD11, ARFGEF2, UTP3, TRIM25, EML1, ALKBH1, ZC2HC1A, GPRIN2, DNM2, RFTN1, FOXO4, MRPS5, ARL15, M1AP, APLP2, SLC7A8, TMEM87A, SORBS1, ESRRB, EHD1, CDKN2AIP, HCN4, AGO2, PIM1, HMG20B, SLITRK4, LGALS7B, ENOX1, GSTM1, CRMP1, PRCP, PARP3, TTN, DLG3, ANHX, ARF6, SNRPB, LRFN5, CHST13, ARHGAP26, MAN1A1, COL4A6, ZNF304, SLAIN2, OPCML, COQ6, PODN, GFUS, MNT, ZNF430, SSC5D, SIX1, MYL4, FBXW8, OTULINL, TTC29, LPIN1, FBXO16, KRT23, DMRT3, ANKRD30B, SHC2, C8G, NOP2, NLRC5, MACROD1, GAGE13, RASAL1, MROH1, RBFOX2, CSMD1, SETBP1, GRM7, RRBP1, KLF6, MALSU1, VAPA, PAFAH2, DSCAM, GABBR2, KRT40, CTDSP1, HNRNPM, SCUBE3, ADAM23, SUCLG2, FBXO46, GOLM2, MAP3K14, ATXN1, STAC3, AQP4, FMN2, TBC1D22B, NTN1, LRP5, MLLT6, SULT1A1, HOMER1, DPYSL5, SCARA5, TEF, PAX9, MPI, PRAP1, TMOD1, MYH14, PCDHB11, ZFR2, PDZD7, GGPS1, KLF12, TRPC4AP, CLDN5, SIRPA, SNX29, DIPK2B, OSBPL2, C11orf65, HAPLN2, IKZF1, RFX8, SH3BGRL2, NOTCH1, NALF1, TMEM47, BICDL1, KCNQ2, PDZRN4, PRDX1, SAFB2, FEV, TRIM39, ABHD11, CAMTA1, MYO7B, SYN1, ITIH6, CPEB3, ATP7A, PTPRN2, UGP2, ADD2, SET, INPP1, SLC8A2, LRRC4C, RAMP1, RBFOX1, DTYMK, GMDS, PDS5A, HPCAL1, PTPRT, AQP2, CPAMD8, NEMP2, ZDHHC23, FERMT2, PEX19, NECTIN1, TCAF2, SLC1A5, SLC17A5, AGPAT4, JPH1, ARHGEF3, SUSD2, KIAA0513, ODF2, TM6SF1, TIPIN, VMAC, GHDC, IER5L, FSTL3, PSD, CDH22, OTUD5, SMC3, CAPNS1, DRC3, TENM4, SMPD4, KCNH1, ALPL, FHL1, ELMO1, STXBP5L, KAZN, DOCK1, UNC5C, RELN, TCEAL1, CISH, CUX2, ATP2C1, MAK16, MAEA, ZFAND1, SMARCA2, ATOSA, DUT, TENM1, CTDSPL, ZNF12, ATXN2L, TRABD2B, OVOL2, ABCB5, AK5, SMG9, CCNT1, SP8, TRAF4, WT1, CACNB2, TFAP2C, UBE2W, RUNX1, KCNB1, CYBC1, CYLD, DHTKD1, PHKG1, SMYD1, CPM, ULK3, WASF2, C4orf51, YJEFN3, SUPT6H, LIFR, CACHD1, SYNGR1, TNNI3, SCPEP1, KCNQ1, CALN1, ADGRB3, MYF6, YTHDF1, DDX31, ACBD5, ZNF282, PID1, DPYD, PUF60, RAX, TMEM106A, DOC2A, CNTN3, FTSJ3, HELZ2, LHFPL5, DHH, VASH1, TRIM7, TF, SMAD3, SIPA1L3, KIF26B, SATB1, NPW, RNF128, ARHGEF4, ISY1, UNC13A, CELSR3, MTAP, SPIRE1, NTRK1, PACRG, POMC, MEGF9, WNT2, ZNF717, FGF6, IGSF21, SLC25A22, SRSF4, PGD, HS3ST4, CANT1, NCOA7, CHD3, KCNH7, SPIDR, IFI30, ZNF385B, INTS6L, MICAL3, TMEM63A, ZNF561, CCDC60, CFP, ZFTA, ADO, CFAP20, LANCL3, CBFA2T3, CEBPA, TTC9B, JAML, CTDP1, CDH13, NUP62CL, PLAC9, XPO6, TRIM5, KLK7, ST14, NKD1, DUSP9, FSTL4, PKP3, ACHE, CAVIN1, APBB1IP, CD3D, GRID2, CEL, CEP250, UNC79, RBM15B, ARID1B, TRIM9, MISP, PRR5L, SMOC2, DRD1, ATP6V1E1, PCDHB15, PPP3CA, GLB1L2, NR1D2, XIAP, MRTFB, NFIX, MTR, VEZT, IL6R, PLCG2, DSCAML1, POLB, FOXA2, SKA2, AJUBA, SCRT1, FAM110A, ZNF225, PPP2R2C, SSH1, NSMF, CXorf58, KDM2B, PRAMEF8, TOMM20L, GRAP2, DUSP22, RBMS1, PDGFB, MELTF, NDUFS7, PTPN21, ARL6, PTP4A2, INSR, CADPS, EVL, SNX11, CDC14B, STK38, GALR1, BMP8A, R3HDM2, MTA1, DLC1, MAP1B, LRRC14B, CCDC40, CECR2, UST, IL11, HDAC4, B3GNT4, SEC63, ABCD1, PUS1, NLRP6, ZNF516, HINFP, MCF2L2, TTC28, PAX2, KBTBD8, STAT1, XKR6, SULT4A1, ATP1B3, NKX2-8, CREB5, PCDHGA5, ZNF423, CDX4, RPS6KB2, PTGR3, IRAK1, HMG20A, SH3GL1, MYO1D, XPO7, SFPQ, PTGER4, PARVB, PTPRN, AFAP1L2, WDR76, IL17RA, DPP10, ZBTB7B, AGO3, COL12A1, PDE4DIP, LDLRAD1, TCOF1, RPRD2, MADCAM1, FBXO7, MAML1, ASCL4, KCNK9, ESPL1, NTNG2, SLC16A2, CHRM3, TLE4, MKLN1, ARHGAP23, DMRT1, SPIB, EVC, ADAMTS6, FARSA, FBXO31, SGK1, ERICH1, CDC6, AEN, DMAP1, HMX1, M6PR, ABHD3, ZIC4, NSG1, ZNF367, DBF4, ALDH3A2, WDR4, BCL11B, ABCB7, SUFU, CCDC97, NPPC, CHSY1, ACTL7B, ARHGEF10, SAAL1, IL38, AIG1, COA1, FOXJ3, TTC34, SLC2A1, ANKRD40, DOCK2, NEU3, SLC1A2, GPS2, STAC2, EPHA4, NFATC4, GAD1, HMGB3, CDKN1A, POTEB, INSYN1, BCR, ITGA5, PEX11G, NYAP1, SIL1, CA10, FCRL6, CBLN2, MAP3K15, UBE2R2, APBB1, FAM53B, EGFL6, CEP68, CELF4, RSL1D1, PGK1, ZNF684, RAP2A, KCNT1, ACTR1A, MCMBP, NTM, ARHGEF7, PACSIN2, PRDM12, ZFP3, ACD, MYOM2, RAB2A, STEAP1B, LMBRD1, SLC51A, OSTC, KSR2, SLC44A4, SERPINF2, MORF4L1, BANP, UGGT2, TMEM132C, MREG, ABCB4, CDH26, ANO2, LINGO1, TNS3, FBXL5, ARTN, PKNOX2, ADGRD1, MLLT10, PDE8A, YBEY, UPF3A, DAGLB, HEPH, ZNF483, PRPS2, TRAPPC9, ABLIM2, SLC5A5, MBP, ARPC2, FLNB, UNC13D, STAB2, ARID3A, RABL6, HPDL, GAS6, CSF3, EPHB3, FAM184B, ZIC1, RELCH, DYSF, SMC4, KIAA2013, APC2, COLGALT1, RASSF7, MEGF11, HPSE2, RGR, TELO2, TTLL9, TRPC5, ATP6V0A4, FGF22, MLLT1, ERF, GLIPR2, NCOA4, BCOR, MPND, AMZ1, ITGAM, NHERF2, TMEM121, AQP5, ANKRD33B, HS6ST3, DCC, KPTN, STRADA, BMS1, SHANK2, HES1, CASP3, CTBP2, ACP4, CHCHD10, SYN3, MID1, PYGB, OCEL1, RNF187, PCDH9, LRP4, IRF2BP2, ERG, HPCAL4, BIN1, HENMT1, EDARADD, KMT2C, NCF2, ZNF232, ARID3B, TMED3, ATOH8, NOP58, FAT3, HTR2C, RAP1GAP2, VWA1, TMEM278, ZSCAN1, BTBD9, PHF19, SLCO1B3, CUL4B, DISP3, NPAS2, CRYM, ADORA2B, ZG16B, CSPG5, WDR44, FGF5, GNG7, PLXNC1, RUNX1T1, RSPO3, BAHCC1, SEC14L1, ARHGDIA, CNTLN, BIRC2, CD2, EFNB3, SNRPB2, ZFHX3, ZFAND3, ITGBL1, EHMT1, DEGS1, IZUMO1, TBC1D1, HOXD8, ARHGEF9, FZD1, PPOX, EMID1, PIK3CG, FBXO42, PITX2, DUSP10, MYC, RIMS1, GPC3, ACBD4, CCNB1, PLIN3, TRIO, COL26A1, MYT1, MEAF6, IFT38, ZFP1, NFATC2, USP20, CIMAP2, IMPA2, UTP25, MLC1, ZNF460, SYT9, LHX2, RNLS, DGKB, PPP1R12B, GK5, UBE2V2, NPY5R, ABCA7, CYP24A1, FNBP1, NODAL, ILF2, GLT8D2, PTGER2, VASP, ETS1, SLC24A4, C15orf40, ZCCHC4, CADPS2, GLE1, AGAP3, BRMS1, AGRN, C1QL4, GALNT15, NXPH4, KCNH4, TBL3, CCDC171, MKX, KIF14, UBE2S, ZFAND2A, RPL14, OSBPL5, C14orf180, GATAD1, ABCC1, PTGIS, COL4A4, RMND1, PROM1, GATA5, DSG4, WIPF3, RBM17, MAMSTR, TUBB2A, OCA2, ANKRD34B, CARTPT, CD6, KCNS3, LMO7, ST8SIA2, ADAMTS19, ENTREP3, STAG2, PRSS56, MBTPS1, ATG7, COL11A1, PF4V1, GRIK3, SLC38A5, KCNH8, MAD2L2, MATCAP1, CHCHD6, SH3PXD2A, LRRFIP1, HES4, TBC1D3H, EIF1AX, MAP2K2, LRTOMT, CNOT4, RPL12, IGF2BP2, MGAT5B, ENPP6, HK1, SETD7, FOXA1, SPEN, NDP, PTPN2, PRR5, WFS1, EWSR1, LHX8, SERPINB1, GTF2A2, DLGAP3, ZNF280D, CASTOR1, MED9, NCKAP5, PEPD, FRMD1, DLK1, LZTS1, ACTR8, RIF1, SMYD2, SRRT, C1GALT1, CACNG3, TGOLN2, DOK1, MEGF6, RALYL, IGBP1, ADGRV1, EFCC1, MXRA7, BZW1, TRIM71, LDB2, PCSK2, RPTOR

Column: pone.0261691.s001.xlsx-Regions_Results-Unnamed_14
Caption: methylation. Descriptively, 237 tags were associated with group status at uncorrected P ≤ 10E-3 (**S1 Table**)  Linear model results.(XLSX)  Click here for additional data file
Genes (431): DMRT1, SIAH2, NOP2, SLC7A14, LCK, LAMB2, PLXNA4, ALKBH7, OPRK1, TANGO2, ORMDL3, BMP7, MYADM, EVC, CSPG5, RHOH, SULT2B1, CTDP1, NEUROG3, USF2, NDP, SHANK1, HLA-DRB5, CSMD1, ID1, LDOC1, PAX7, FANCA, LOC728392, ERICH1, GTF2B, SEMA6C, MGAT4B, NOS1, CHL1, ERG, KDM1B, PUF60, GAA, CACNB2, GPR25, SLC16A3, AXDND1, SYT9, PLXND1, GAPDH, KIF19, ERCC2, CCDC88C, ADGRG5, ABHD11, ARMC8, GRIK3, TRIM36, ZNF503, PEBP4, GSN, KLF6, NACC1, RRBP1, TEAD3, C14orf180, GATAD1, LIN37, ADM, NEURL4, ALOXE3, ADAM22, CDK11B, PLIN5, DEGS1, GRID2, MVB12B, SH3RF1, RASGEF1A, KCNH2, RBFOX1, MKX, EFEMP2, SPRN, VPS37D, ADCYAP1R1, SLC25A22, TRIM2, HPSE2, SND1, TMEM145, TMEM47, MAP4, JPH3, PRSS56, EML2, AACS, CEP170B, SAFB2, POLR2H, SLC51A, RCBTB1, SCML2, GNG7, SMIM20, KCNC2, MAML1, NFASC, CNTNAP2, MID1, CARHSP1, NRCAM, NEK11, DZIP1, SRCIN1, NHEJ1, TRIM72, IRF6, LRRC36, ADGRA1, BMP8A, FKRP, FHL1, ADAM8, HK1, AQP2, FMN2, MCOLN2, UCK1, FGD1, MT1H, CDH4, XPO7, OXT, MID2, TMEM266, SIM2, FHIT, TUBB4B, AGT, CLEC14A, PPP2R2A, FSCN2, ZIC5, NTNG2, PELI2, MCF2, MYT1L, SLC39A14, RAB3IL1, OLA1, B3GAT2, KCNT1, EGFR, TRPM4, TSPOAP1, OGFR, SNX29, TBCCD1, BRF1, MYO1D, TNNI3, SSBP3, PSG3, LAMC3, NSG2, MEGF11, KCNMB2, DDX19A, PRKCZ, SAAL1, POLA1, MANBA, ISY1, FCRL3, ARHGEF15, COL23A1, SSBP4, OTX1, BANK1, ACTR5, SLITRK5, HNRNPF, LIF, ABT1, CHST13, USP21, TCF3, TPO, GDF9, FOXN3, GRB10, RELL1, TENT4B, ZDHHC2, NDNF, CXXC5, PLOD3, PTPRS, KLF13, GPATCH2, ANKRD33B, CDKAL1, RMND1, ADIPOQ, RPTOR, TLL1, CAMTA1, MRPS17, FBXO2, TMEM171, LIMCH1, EPAS1, ST3GAL1, ZNF385B, PIEZO1, SHANK2, TEX101, LRRC49, APAF1, ZNF683, LSP1, MAL2, GPR39, PDGFB, BIRC2, DLG3, SLC19A1, ARHGAP39, KIF14, PDZD4, RFPL2, MREG, RNF220, DMRT3, IMPA2, GALNT9, PPP1R12C, DUOX2, SCARA5, MAGI1, NHERF2, FOXE3, TUBB2B, AFAP1L1, SNTG2, CSMD2, DAGLA, CLPTM1L, TBL3, BDH1, HSD11B2, SFPQ, FAT3, TBC1D24, STK3, ZFR2, MSL3, MAP7, DPF3, PLAT, MYOM2, TMEM175, CASKIN1, CYP27B1, MRTFB, TRIM47, PLEKHG3, KRT40, OPCML, SHFL, YTHDF1, PEDS1-UBE2V1, PDE6B, KCNK1, HASPIN, ZNF541, SLIT3, PDE10A, SLIT1, CD3D, POU2F1, AGPAT2, TPRN, IGBP1, SLC24A4, GADD45A, LTBP1, NOL4L, EGFLAM, CHRNA4, GABRB3, LYRM2, ARHGAP21, LRRC14B, ACTL7B, FBLN5, IL6R, DPP6, LRCOL1, IPO11, HOOK3, SUMO2, NUP62CL, PARVB, NXPH4, CYP26A1, SEC16A, MED26, CDX1, PKNOX2, FOXB2, SBNO2, ASTN1, PDK2, PLEKHB1, LINGO3, DPF1, CASK, TIPIN, BTBD2, MGA, TTC34, PTPRT, TAFA5, AGAP3, GLB1L2, SPTBN1, KCNK5, MAP3K21, ST3GAL5, TBX3, SORBS3, CSF3R, CFDP1, KCNQ1, SYN1, TCERG1L, LCE1D, BAIAP3, AVL9, EPS15, IL22RA1, CTNNA3, BIRC7, CSMD3, M6PR, HS3ST6, TNS3, MRPS5, FCRL6, HYDIN, ACSL6, C1orf52, PEX19, MEN1, RGS17, C1GALT1C1, ADGRL1, SNCG, IFNAR1, CDH13, LRRC26, HNF1B, MIDN, ARL14EP, TMEM132D, VCF2, SYNPO2L, DHX37, XKR6, MBTPS1, ANKRD34B, ANHX, ITPK1, ARHGEF7, FOXJ3, TRAPPC12, AGAP2, CREB1, TXNDC16, RAB11FIP5, FZD3, CHLSN, SLC9A3, ZC3HAV1L, BEND3, CACNA2D2, CELF4, SPATA17, ARHGEF10, TPRG1, COL25A1, IFITM1, DDX11, TMEM187, ARID1B, GSE1, ADARB2, SANBR, KCNH4, SH3PXD2A, SATB1, NTM, SIPA1L3, NEMF, SHH, DCC, GCDH, KLHL31, MMEL1, EFNA2, ABCD1, IQSEC1, TBX22, SOS1, PCDH17, PLXDC1, NPTX2, KIT, EHD1, COL18A1, ANO9, WDFY1, MTR, CRIP2, SPX, TACC2, SLC39A11, UNCX, MCF2L, GABRG3, NCOA7, MBOAT1, MLLT6
